Paper: PMC11780320 (part 3 of 15)
Source: Rummagene, which extracts columns of genes from supplementary tables. Genes are given as human symbols even where the study used another organism, and not in the table's order.

Column: ALZ-21-e14375-s012.xlsx-modules_BA9-M6_Metabolism
Genes (677): ABHD10 ABHD17B ACADM ACOT13 ACSL4 ACTB ACTL6B ACTR5 ACYP1 ADA ADCY6 ADD3 ADH1B ADISSP ADSS1 AGTRAP AHCY AKAP8L AKR1B1 AKR7A3 ALAD ALDH1A1 ALDOA ALDOB ALG1 ANK3 ANKRD33B ANLN ANO6 ANP32E ANXA2 AP2S1 AP3D1 AP3M1 APC2 APCS APOA1 APOA2 APOC3 APOL2 ARF3 ARIH1 ARMC10 ARRB2 ASAP1 ASPA ASPH ASPHD1 ASRGL1 ATG12 ATG14 ATG7 ATL2 ATOX1 ATP11A ATP1A3 ATP1B3 ATP2A3 ATP5MF ATP5MG ATP5PB ATP6AP2 ATP8A1 B2M B3GAT3 BASP1 BCAS1 BCAS4 BCL2L1 BDH2 BEND6 BKGD BLOC1S4 BPNT1 BRK1 BUD13 BZW1 C15orf40 C1QA C1QTNF5 C2CD4C C4B C8orf82 CA11 CA14 CAB39 CACUL1 CADPS CALB1 CAMK2D CAMK2G CAPZB CARD8 CARNS1 CASP6 CD163 CD2BP2 CD59 CD63 CD9 CDK18 CDK9 CDYL CERS1 CETN2 CFAP410 CFHR1 CHD2 CKM CLASP1 CLCN2 CLTB CMBL CNDP1 CNTNAP1 COA3 COL4A5 COMTD1 COPS9 CPEB4 CPM CPNE2 CPT2 CRMP1 CRP CRYAB CRYGD CRYM CSNK2A1 CSTF2 CTCF CTSF CTSL CTTNBP2 CUTA CWF19L1 CYB5R3 DBI DBNL DCAF8 DCTD DCUN1D1 DCUN1D3 DDT DDX60 DGKQ DHCR24 DHODH DLGAP1 DMAC2 DNPEP DOCK6 DPF3 DPP6 DPYSL2 DST DTD2 DZIP3 EARS2 EFCAB7 EFNA3 EIF1AD EIF2B1 EIF2B5 ELAVL3 ELOVL1 EMC4 ENG ENO3 ENOPH1 ENPP2 ENTREP1 EPB41L1 EPB41L2 EPHB4 EPN3 EPPK1 ERBIN ERI3 ERMN ESYT2 EXOSC5 FABP6 FABP9 FADS1 FAM76A FAM89B FASTKD2 FBXO7 FCN3 FGF1 FGR FHIP2A FHL2 FKBP10 FKBP7 FKRP FN1 FNIP2 FOXJ3 FTL FUCA1 FXYD7 GAA GABARAP GABARAPL2 GABRB1 GALM GALNT1 GAP43 GAPDH GBA1 GCC2 GGH GGT5 GIT2 GJB6 GLO1 GLRX GLTP GM2A GNAO1 GNAS GNG2 GNG4 GNG5 GNL3 GNPDA1 GNPDA2 GOLGA1 GOPC GPATCH1 GPD1 GPM6B GRAMD1C GRB10 GRHPR GRIK5 GRK5 GRM1 GRSF1 GSTM3 GSTP1 GSTT1 GUSB H2BC14 H2BC26 H4C1 HBA1 HBB HBD HCFC1 HDHD2 HIGD1A HINT1 HK3 HLA-C HLA-DRB1 HLA-F HM13 HMGB3 HNRNPK HNRNPR HPCA HPCAL1 HS1BP3 HSBP1 HSD17B12 HSPA2 HTATIP2 HTR2A IAH1 ICA1L IDH3B IDUA IKBIP IMPACT INPP5K INSIG2 IRF2BPL ISOC2 ITGA1 ITGA6 ITGB1 ITGB5 ITIH5 ITPR1 JAKMIP1 JOSD1 JOSD2 JPH4 KAT8 KCNC2 KCND2 KCNH7 KCNJ4 KCNJ9 KCNN1 KCTD2 KIF1B KLHL2 KLHL4 KLK6 LACC1 LAIR1 LAMP2 LAMTOR2 LBR LDLR LENG8 LGALS9 LIFR LILRB4 LLGL1 LLGL2 LMBRD1 LMO7 LPAR1 LRCH4 LRP8 LRRC14 LRRFIP1 LSM6 LSM7 LSR LTBP3 LUC7L3 LUM LXN LYN LYRM4 LYRM9 LYVE1 LZIC MACROD1 MAN2B2 MAP1LC3B MAP2K7 MAP3K3 MAP4 MAP4K5 MAPK14 MAPK9 MBNL1 MBOAT7 MBP MCEE MDH1 MDP1 MEF2D METTL1 METTL9 MIDEAS MIF MIGA1 MIMS2 MIX23 MLF1 MLH1 MMS19 MNDA MOB1B MOCS1 MOG MPZL1 MRPL48 MRPS14 MT-CO1 MTHFR MTPAP MYADM MYLK NACC2 NAIP NAPG NAXD NCBP1 NCF4 NCK2 NCOR1 NDEL1 NDUFS2 NDUFS5 NDUFS7 NDUFS8 NDUFV3 NEBL NECTIN1 NEFH NFAT5 NFIX NFKB2 NFKBIA NFU1 NHSL2 NIF3L1 NIPSNAP3A NIPSNAP3B NIT1 NLK NLN NOMO1 NOS1AP NRSN1 NT5C NUDT15 NUDT21 NUP43 NUP93 NUTF2 NYAP1 OCLN OTUD7B OVCA2 OXCT1 PABPC1L2A PAFAH1B2 PAFAH1B3 PANX1 PARP1 PBRM1 PCBD1 PCDHA6 PCMT1 PCNT PCP4 PCP4L1 PCYOX1L PDCD6 PDE1B PDHA1 PDZD11 PEBP4 PENK PEX11B PEX13 PFDN5 PFKM PFN2 PGAM2 PGK2 PGLS PI16 PIGBOS1 PJA2 PKLR PKM PLA2G4A PLAAT3 PLEC PLEKHB2 PLEKHM3 PLIN4 PLPP2 PLPP7 PLS3 PLSCR4 PLXDC2 PMP2 PNKD PNMA6F PNPT1 POLDIP3 POLG POLR2K PPFIBP1 PPIF PPIH PPM1A PPP1R14A PPP1R37 PPP1R3E PPP1R9A PPP2R5E PPP3CB PPP3R1 PPP4R3A PRDM8 PRDX1 PRDX2 PRDX6 PREB PRKACB PRKCI PRKDC PRPF38A PSAT1 PSEN2 PSMB2 PSMB3 PSMB8 PTAR1 PTBP1 PTEN PTGR1 PTPRD PTRH2 PUS1 PXN PYCR3 QDPR QRSL1 RAB3GAP1 RAB3IL1 RAB6A RALYL RAP1GAP2 RASA4 RASSF2 RAVER1 RBM3 RBM45 RCC1L RDH11 RETN RFK RGN RGS6 RGS7 RHBDD3 RHBDF2 RHOT2 RIDA RILP RIMS4 RIN1 RIN3 RNASE2 RNF213 ROCK2 RORA RPIA RPL28 RPL7A RPLP0 RPP30 RPS23 RPS9 RSBN1 RTF2 RTRAF S100A1 S100A10 S100A11 S100A13 S100A4 S100B S1PR1 SAR1A SCG5 SCN2A SCN8A SDF2L1 SELENOM SELENOW SENP8 SEPTIN5 SERPINB9 SEZ6L2 SH2D3C SH3BP5 SH3GLB1 SHD SHTN1 SIGMAR1 SLC12A2 SLC16A7 SLC1A2 SLC22A4 SLC25A40 SLC2A3 SLC35B4 SLC35F1 SLC41A3 SLC4A1 SLC4A3 SLC4A8 SLC66A2 SLC6A13 SLC9A6 SMC3 SMIM20 SMOC1 SMS SNCA SNRPA1 SNX18 SP100 SPNS1 SPP1 SPRYD4 SRSF8 SSTR2 STAT5A STAT5B STMN1 STOM STRN3 SUGT1 SULT1A3 SULT4A1 SYF2 SYK TANC1 TBC1D22B TBX4 TEX2 TEX264 TF TFCP2 THBS4 THEMIS THOC5 TIAL1 TJP2 TLE5 TMEM161B TMEM179B TMEM230 TMEM245 TMEM263 TMEM43 TMEM65 TMPPE TMSB15A TNC TOR1AIP2 TPD52 TPI1 TRAF3 TRAF7 TRAPPC3 TRAPPC4 TRMU TSPAN3 TSPO TSPYL5 TUBA4B TUBGCP2 TYROBP UBA7 UBE2D2 UBE2D4 UBE2E2 UBE2I UBE2V1 UBE2Z UBL4A UCK1 UCK2 UFM1 UNC93B1 UQCRC2 USP6NL UTP3 VARS2 VASH1 VCAN VDAC1 VDAC3 VPS18 VWC2L WARS1 WHAMM WIF1 WNT5A WTAP WWOX XKR7 XPO7 YTHDF1 YY1 ZC3H8 ZEB1 ZNF428 ZNF512 ZNF704

Column: ALZ-21-e14375-s012.xlsx-modules_BA9-M7_Synaptic_Protein_folding
Genes (1401): AASS ABCA3 ABCA5 ABCA7 ABCA8 ABCC1 ABCC4 ABCC8 ABHD12 ABHD16A ABHD17A ABL2 ABTB3 ACAA1 ACBD5 ACBD7 ACOT9 ACP2 ACSS1 ACSS2 ACTN3 ACVR1B ACY1 ADAM22 ADAM23 ADAM9 ADAMTS1 ADAMTSL2 ADCY1 ADCY3 ADCY5 ADCY9 ADD3 ADGRA1 ADGRB2 ADGRB3 ADGRL1 ADH4 ADNP ADSS2 AFDN AFTPH AGAP1 AHSA1 AIDA AIFM3 AIG1 AIMP1 AJAP1 AK1 AKAP10 AKAP17A AKAP5 AKAP6 AKR1A1 AKT1 AKT3 ALDH1L1 ALDH5A1 ALDOC ALPL AMER3 AMFR AMIGO1 ANAPC5 ANK1 ANK2 ANKIB1 ANKLE2 ANKRD13D ANKRD24 ANKRD27 ANKRD50 ANKS1A ANKS1B ANPEP ANXA4 AP1AR AP1G1 AP1M1 AP2B1 AP2M1 AP3B1 AP4B1 AP5M1 APBA2 APOOL APPL1 APPL2 ARAP2 ARFGEF1 ARFGEF2 ARFGEF3 ARHGAP18 ARHGAP21 ARHGAP23 ARHGAP32 ARHGDIA ARHGEF10L ARHGEF11 ARHGEF18 ARHGEF28 ARHGEF4 ARHGEF7 ARL2 ARMC10 ARMC9 ARMCX2 ARNT2 ARPC4 ARPIN ARSB ARVCF AS3MT ASCC3 ASIC1 ASPH ASPN ASTN1 ATAD3A ATG2B ATG5 ATIC ATP12A ATP13A1 ATP1A3 ATP1A4 ATP2B1 ATP2C1 ATP5F1A ATP5MC1 ATP5ME ATP6V1B2 ATP6V1H ATRNL1 ATXN7L3B AZI2 B3GLCT BAZ1B BCAS3 BCKDHA BECN1 BET1L BICD1 BICD2 BIRC2 BIRC6 BLTP2 BLTP3A BLVRB BMPR1A BMS1 BNIP3 BRD3 BRINP3 BROX BRSK2 BSG BSN BTAF1 BTN2A1 BZW2 C1QBP C1QL3 C2CD2L C2orf72 C6orf120 CA8 CABIN1 CACNA1A CACNA1B CACNA1C CACNA1E CADM2 CAMK2B CAMKV CAMSAP1 CAMSAP2 CAMSAP3 CAP2 CAPRIN2 CASP4 CC2D1B CCDC134 CCDC22 CCDC28A CCDC51 CCDC85A CCDC91 CCER2 CCNYL1 CCP110 CCT2 CCT3 CCT4 CCT5 CCT7 CD47 CD53 CD81 CDA CDC40 CDC50A CDH11 CDH12 CDH18 CDH7 CDH9 CDK16 CDKL5 CDKN2AIP CDS1 CDS2 CELF2 CEMIP2 CEND1 CEP170 CEP170B CEP97 CES2 CFAP298 CFAP74 CFH CHAMP1 CHID1 CHMP5 CHMP6 CHN1 CHP1 CHRM1 CHRM3 CHURC1 CIAO1 CIT CLASP2 CLCC1 CLCN6 CLCN7 CLGN CLIP1 CLN3 CLNS1A CLPX CLTA CLU CLVS2 CMC2 CMTM4 CNOT1 CNOT10 CNOT11 CNOT2 CNOT3 CNPY2 CNST COBLL1 COG1 COG3 COG4 COLGALT1 COMMD6 COMT COPB2 COPS2 COPS5 COPS7B COPS8 COQ3 COQ5 CORO1A CORO2A COX14 COX5A COX7A1 COX7A2 CPNE1 CPSF2 CPT1A CPT1C CPVL CRB2 CRBN CREB1 CRHBP CROT CRYZL1 CSF1 CSNK2B CSPP1 CST3 CTDP1 CTDSP1 CTNNA1 CTNNBIP1 CTNND1 CTNND2 CTTNBP2NL CUL1 CUL2 CUL3 CUL9 CUTC CWC27 CYFIP1 CYP7B1 CYTH1 CYTH2 DAG1 DAPK1 DARS1 DARS2 DAZAP1 DCLK1 DCN DCP1A DCTN2 DCTN4 DCTN5 DDN DDOST DDX17 DDX18 DDX28 DDX39B DENND11 DENND2B DENND3 DENND4C DEPDC5 DES DGCR8 DGKD DGKE DGKI DHCR7 DHRS4 DHX15 DHX30 DHX36 DHX38 DIAPH1 DIXDC1 DLG3 DLGAP2 DLGAP3 DLGAP4 DMXL2 DNAJA3 DNAJB1 DNAJB11 DNAJB2 DNAJB6 DNAJC17 DNAJC2 DNAL1 DNM3 DOCK1 DOCK10 DOCK7 DOP1B DPP8 DPYSL5 DSTN DTX3 DYNLL1 DYSF ECSIT EEF1A1 EEF1A2 EEF1G EEIG1 EFCAB14 EFNB2 EHD2 EHHADH EIF2B4 EIF3F EIF3I EIF3K EIF4A2 EIF5A ELAPOR1 ELAVL1 ELMO2 ELMOD2 ELP4 EMC2 EMD EML3 EML5 ENC1 ENPP4 EP400 EPB41L1 EPB41L3 EPHA5 EPHB1 EPHB2 ERCC6 EVI5 EVI5L EXOSC8 FAF1 FAM110B FAM131B FAM135B FAM162A FAM171B FAM193A FAM241A FAM50A FAM8A1 FARP1 FAT3 FAXC FBL FBLL1 FBXL18 FBXL20 FBXO2 FBXO22 FBXO40 FBXW9 FCER1G FCHSD2 FEN1 FERMT2 FEZ1 FGF2 FHOD3 FIBP FKBP1B FLAD1 FLCN FLII FLOT1 FLOT2 FMC1 FNDC9 FNIP1 FOCAD FOXO3 FREM2 FRMD4A FRMPD4 FRRS1L FRS3 FRY FRYL FUS FXR2 G3BP2 GABRA1 GABRA3 GALE GALNT17 GAMT GANAB GAPVD1 GATD1 GBP2 GCLC GDAP1 GDAP2 GET1 GGA3 GGT7 GID8 GIGYF2 GJA1 GLE1 GLG1 GMFB GMIP GMPR GNAI2 GNAQ GNG11 GNG12 GOLGA4 GOLGA5 GOLM2 GORASP2 GOT2 GPC4 GPI GPM6B GPR137C GPR155 GPR158 GPR17 GPR179 GPR37L1 GPRASP1 GPRASP2 GPRIN1 GPS2 GRIP1 GRM4 GSG1L GSK3A GSPT1 GTF2A2 GTF3C2 GTF3C4 GTPBP4 GUCY1A1 GUCY1B1 GYS1 H1-0 H1-4 HBS1L HCCS HCN1 HCN3 HDAC5 HDAC9 HEATR5B HECA HECTD3 HECTD4 HECW1 HECW2 HEPACAM HEXIM1 HK1 HLA-B HLCS HMOX2 HNRNPA1 HNRNPAB HNRNPH1 HNRNPH2 HNRNPLL HNRNPU HNRNPUL1 HRH1 HSP90B1 HSPA13 HSPA5 HSPA9 HSPD1 HTR1E HTRA2 HYCC2 IARS2 IDE IDH2 IFIT1 IFIT5 IFT88 IGF1R IGHMBP2 IGLON5 IGSF9B IL16 IL18 ILDR2 ING4 INPP4A IPO7 IQGAP1 IQSEC1 IRAG2 IRF9 IRS2 ISCA2 ISCU ISLR2 ISYNA1 ITGAM ITIH4 ITM2A ITPA ITSN2 IVD JADE2 JAG2 JAGN1 JPH1 JUND KANK3 KAT7 KCNA2 KCNA4 KCNAB2 KCNB1 KCNH1 KCNIP4 KCNJ10 KCNJ3 KCNJ6 KCNMA1 KCNQ2 KCNQ5 KIAA0513 KIAA1191 KIAA1217 KIAA1549L KIF16B KIF1A KIFBP KIRREL3 KLHL11 KNDC1 KNG1 KPNA1 KRAS KRT14 KTN1 L2HGDH LAMB2 LAMTOR5 LARP6 LEMD2 LEMD3 LETM1 LGALS7 LMBR1 LMBRD2 LMCD1 LMF2 LMLN LMNB1 LMTK1 LMTK3 LONP1 LONP2 LONRF2 LPIN2 LPP LRFN1 LRFN5 LRP1 LRRC4B LRRC8D LSM14A LSM14B LTAP1 LTN1 LURAP1 LY6H LYAR LYRM1 LYST LZTS3 MADD MAF1 MAN1A1 MAP1S MAP2 MAP3K10 MAP3K13 MAPK3 MAPK8IP1 MAPK8IP3 MAPKAPK2 MARF1 MARK1 MAST1 MATR3 MBD3 MCCC1 MCM3AP MCUB MDGA1 MDN1 METTL13 METTL3 MFSD6 MGA MGRN1 MGST1 MIA2 MIA3 MIB1 MICAL1 MICAL3 MICU1 MID1 MID2 MIEN1 MIMS1 MINDY2 MIPEP MKLN1 MKRN1 MLF2 MLLT11 MOB4 MORC2 MORC3 MPP1 MPRIP MRC1 MROH1 MRPL10 MRPL20 MRPL40 MRPL43 MRPL52 MRPS10 MRPS2 MRPS23 MRPS27 MRPS28 MRPS31 MRPS34 MRPS7 MRPS9 MSI2 MSRA MTCL1 MTFP1 MTIF2 MTM1 MTMR3 MTMR6 MTMR9 MTR MTRES1 MTURN MVD MYEF2 MYH10 MYL12A MYO1E MYO6 MYOM2 MYRIP MYT1L N4BP2 NAA35 NAA50 NAP1L1 NAV1 NBAS NCAM1 NCEH1 NCKAP1 NCKAP1L NDFIP1 NDFIP2 NDP NDRG4 NDUFA7 NDUFAF7 NDUFB1 NDUFB11 NDUFB7 NDUFB8 NECAB1 NECAP1 NECTIN2 NEIL2 NELFA NEU1 NEURL1 NEURL4 NFIC NFKB1 NFKBIB NFX1 NFXL1 NGLY1 NID1 NIPAL3 NIPSNAP2 NKIRAS1 NLGN2 NME7 NOA1 NOMO3 NONO NOP10 NOP56 NOS3 NPDC1 NPLOC4 NPRL3 NPTN NR2F2 NRBF2 NSDHL NSF NSG1 NSMF NSUN4 NTN1 NUAK1 NUCB2 NUDCD2 NUFIP2 NUP188 NUP98 NXF1 NXN NXPH1 NYAP2 OBSL1 OPLAH OS9 OSBP OSBPL3 OSBPL8 OSBPL9 OSGEP OTUB1 P2RX4 P2RY12 P4HTM PAAF1 PABPC4 PAK5 PALD1 PALM3 PALS1 PANK1 PARM1 PBX1 PCBP1 PCCA PCCB PCDH10 PCDH8 PCDHB9 PCDHGC3 PCGF2 PCLO PCM1 PCNA PCYT1A PDCD11 PDE10A PDE12 PDE4A PDE4B PDE4C PDE4D PDIA6 PDPK1 PDRG1 PDZD2 PDZD4 PEA15 PEAK1 PET117 PEX14 PEX16 PEX19 PEX5 PFKFB2 PGBD5 PGRMC1 PHC3 PHF24 PHF6 PHKB PHRF1 PHYHIPL PI4K2A PICK1 PIEZO1 PIGG PIGK PIGU PIK3CB PIKFYVE PIP5KL1 PITPNM1 PITPNM3 PKP4 PLA2G12A PLAA PLAUR PLEC PLEKHA7 PLEKHG5 PLPBP PLPP6 PLTP PLXNA2 PLXNC1 PMM1 PMM2 PMPCA PMPCB PMS2 PNMA2 PNMA8A PNPLA6 POLDIP2 POLR1A POLR1C POLR2A POLRMT POMT2 PPEF1 PPFIA4 PPHLN1 PPIL1 PPIL2 PPIP5K2 PPM1F PPM1H PPP1CB PPP1CC PPP1R21 PPP2CB PPP2R2A PPP3CA PPP4R4 PRICKLE1 PRKAA2 PRKAR1B PRKCE PRKG2 PRP4K PRPF6 PRR12 PRR7 PRRT1 PRRT2 PSEN1 PSMD10 PSMD5 PSME2 PSME3 PSPC1 PTBP2 PTCD1 PTDSS2 PTP4A2 PTPRE PTPRM PTPRN2 PUM1 PURG PYGB PYGM PYGO2 PYURF QSOX2 QTMAN QTRT2 RAB11FIP4 RAB23 RAB2B RAB37 RAB3B RAB3D RAB3GAP1 RAB6B RAB9A RABGAP1L RABL2A RABL3 RALGAPA1 RALGPS1 RAP2C RAPGEF6 RASA1 RASAL2 RASD1 RASGRP2 RBBP4 RBBP7 RBBP9 RBFOX3 RBM22 RBM28 RBMS1 RCN2 RDH13 REEP1 RELCH RELN RETREG1 RETREG3 RGL2 RGMA RGS12 RGS14 RHOA RHOC RIMBP2 RIMKLA RIMS2 RIOK1 RIPK2 RIPOR1 RMDN3 RNASE4 RNASEL RNF113A RNF114 RNF123 RNF150 RNF157 RNF175 RNF34 RNPS1 ROBO1 ROCK1 RPF2 RPH3A RPL10A RPL12 RPL24 RPL30 RPL31 RPL6 RPRD1A RPS14 RPS17 RPS20 RPS27L RPS6KA1 RPS6KA4 RPS6KC1 RPS8 RRAS RRP15 RTN2 RUSC1 RUSC2 RWDD4 RYR1 SAA4 SAMD9L SAP18 SAP30BP SARAF SARS2 SASH3 SBNO1 SBSPON SCAMP1 SCAP SCAPER SCD5 SCG5 SCN1B SCRG1 SDF2 SDHAF2 SDK2 SEC14L2 SEC14L5 SEC23B SECISBP2L SEH1L SEL1L SELENOH SEMA3A SEMA4D SEMA4F SEPHS1 SEPHS2 SEPTIN4 SERAC1 SERINC1 SERPINB6 SESN1 SESN3 SETD2 SF3B3 SF3B5 SF3B6 SFXN4 SFXN5 SGPP1 SGSH SGSM3 SGTA SH2B1 SH3BGRL2 SH3PXD2A SHC3 SHPK SIPA1L1 SIPA1L2 SIPA1L3 SIRT5 SLC12A5 SLC12A6 SLC12A7 SLC17A5 SLC17A7 SLC1A1 SLC1A4 SLC20A1 SLC22A23 SLC23A2 SLC24A2 SLC25A23 SLC25A5 SLC29A1 SLC29A2 SLC2A13 SLC2A5 SLC33A1 SLC35F3 SLC35F6 SLC37A4 SLC38A2 SLC39A12 SLC39A6 SLC43A3 SLC45A1 SLC60A1 SLC6A11 SLC6A15 SLC6A17 SLC7A14 SLC7A3 SLC8A1 SLC8A2 SLC8A3 SLC9A7 SLIT1 SLIT2 SLIT3 SMAP2 SMC1A SMG9 SMPD1 SMPD3 SMU1 SNAP29 SNN SNPH SNRPB2 SNX1 SOD3 SORBS2 SORD SORT1 SOS1 SPAST SPATA2 SPATA20 SPCS1 SPIRE1 SPIRE2 SPRED1 SPTLC1 SPTLC2 SRA1 SRCIN1 SRPK1 SRPRB SRSF5 SSH2 SSRP1 SSU72 ST6GAL1 STARD13 STARD3NL STAT1 STAT6 STAU1 STAU2 STEEP1 STIM2 STK10 STK24 STK26 STK32C STK33 STMN4 STRADB STRBP STRN3 STUM STX10 STX16 STX17 STX18 STX5 STX7 STX8 STXBP6 SUGP2 SUOX SUPT6H SUPT7L SURF6 SVIP SWAP70 SYNCRIP SYNDIG1 SYNE2 SYNGR3 SYNJ1 SYNM SYNPR SYP SYT13 SYT5 SYT7 SZT2 TAB3 TACO1 TAF4 TAF7 TAGLN TANC2 TAOK3 TAP2 TAPT1 TARS3 TBC1D10B TBC1D13 TBC1D19 TBC1D24 TBC1D4 TBC1D7 TBC1D9B TBCE TBCK TBR1 TCAF1 TCF25 TCF4 TECPR1 TENM1 TENM2 TENM3 TENM4 TERF2 TERF2IP TESK1 TFB1M TGOLN2 TIAM1 TIAM2 TIMM23B TIPE3 TLN1 TMED1 TMEFF1 TMEFF2 TMEM108 TMEM128 TMEM130 TMEM132B TMEM160 TMEM169 TMEM214 TMEM258 TMEM271 TMEM275 TMEM35A TMEM38A TMEM59 TMEM63C TMEM87A TMEM9B TMOD3 TMT1A TMT1B TMX1 TOP3B TOR1A TOX4 TPGS2 TPSB2 TRA2A TRAPPC14 TRAPPC8 TRHDE TRIM21 TRIM32 TRIM33 TRIM4 TRIM9 TRIP4 TRMT11 TRMT112 TRNT1 TRPM2 TRPM3 TRUB1 TSC2 TSC22D1 TSC22D2 TSLIG2 TSPAN5 TSPAN7 TSSC4 TSTD1 TTC39C TTC9 TTI1 TTYH2 TUBB3 TUBB4A TUBGCP5 TUBGCP6 TUSC2 TWSG1 TXN2 TXNRD1 TYMP UBA1 UBA2 UBA3 UBA6 UBAP1 UBE2E1 UBE2H UBE2R2 UBFD1 UCHL1 UCHL3 UNC5A UNC80 UNK UPF2 UPF3B UQCC1 UQCC3 UQCC4 UQCRFS1 UQCRH UQCRQ URGCP UROS USP12 USP20 USP30 USP33 USP5 USP7 UTRN VAMP2 VAMP4 VAPA VBP1 VEZF1 VIPAS39 VLDLR VPS13B VPS37B VPS39 VPS72 VRK1 VSTM2L VTA1 VTI1A VTI1B VWA5A WAPL WASHC4 WDR20 WDR48 WDR7 WDTC1 WFS1 WIPI2 WNK2 WWC1 XIAP XK XKR4 XPO5 XRN1 XXYLT1 YARS1 YBX3 YIPF1 YLPM1 YWHAE ZBED8 ZBTB11 ZC2HC1A ZC3H11A ZC3H7A ZC3H7B ZC3HAV1 ZCCHC17 ZDHHC18 ZEB2 ZFYVE1 ZFYVE27 ZFYVE28 ZFYVE9 ZMAT2 ZMAT4 ZMYM3 ZMYND11 ZNF22 ZNF280D ZNF318 ZNF483 ZNF598 ZNF768 ZNFX1 ZNRF2 ZSWIM8

Column: ALZ-21-e14375-s012.xlsx-modules_BA9-M8_RNA_splicing
Genes (301): ABCB6 ABHD17C ACTN2 ACTR1B AFF4 AGK ALDH16A1 AMER2 AMOTL2 ANKRD34A ANP32A ANP32B AP3B2 AP3S1 ARFGAP2 ARG2 ARID1A ARMC6 ASPSCR1 ATP6V0A1 ATP6V0D1 ATP8A2 ATPAF1 BIN2 BORCS6 BUB3 C1orf52 C1orf53 C5orf24 C7orf25 CACNG3 CBX3 CCDC86 CCDC93 CCS CD55 CDK12 CDK13 CDK5 CHMP2B CISD1 CISD2 CKAP4 CKB CLPP CPLX1 CPSF6 CSPG4 CSTF2T DDX10 DDX20 DDX59 DHRS13 DIDO1 DKK3 DNER DNPH1 DRG2 ECPAS EFEMP1 EGFR EIF3C EIF3G EIF4B EIF5B ELAPOR2 EMC10 EMC7 EML4 EPHB3 EPS15 ERP44 ESYT1 EWSR1 EXOC4 FRG1 FRS2 FXR1 GABBR1 GAD1 GAD2 GAS7 GJB2 GLDC GMPPA GP1BB GPR162 GREB1 GRM3 GRM5 GSDME GTF2F1 GUK1 HCN2 HDAC1 HERC2 HIRIP3 HIVEP2 HMGN1 HMGN2 HMGN3 HNMT HOPX HS6ST3 HYPK IFT54 IGFBP6 IL1RAP IRF2BP1 ITPR2 JMJD1C KIF2A KPNA6 LAGE3 LDHD LGI4 LIN54 LIN7A LINGO1 LMAN1 LRP2 LRPPRC LRRTM2 LSM2 LUZP1 LYNX1 MAP1A MAP1B MAP4 MAP4K3 MAP7 MAP7D1 MAPK8 MDC1 MED1 MEGF6 MEPCE MFN1 MICOS13 MMAA MPG MRPL37 MRPL39 MRPL47 MRPL54 MRPL58 MRTFB MTHFD1 MVB12B NACAD NADSYN1 NEK1 NELFB NIBAN2 NIFK NIPBL NLGN4X NMT2 NOL7 NOLC1 NOP16 NPM1 NUDC NUDCD1 NUP58 ODR4 OSBPL1A PACS2 PACSIN2 PAFAH2 PAM PCDH19 PCK2 PDAP1 PDHB PDS5B PHACTR4 PHF3 PIK3R2 PITPNM2 PLXDC1 PNCK POLR3C POLR3D POLR3F POMGNT2 PON2 PPCS PPID PPM1B PPP1R10 PPP1R11 PPP1R13L PPP1R1C PPP1R2 PPP1R9B PPP2R2C PREPL PRMT3 PRPF40A PRRC2A PRRC2C PSIP1 PSMC2 PSMD1 PSRC1 PTK2B PTPN1 PYM1 QSOX1 RAB35 RAPGEF4 RBBP6 RCN1 RFX5 RHOT1 RIF1 RIOX2 RIPK1 RNF31 RPL14 RPL21 RPL7 RPS6KA5 SAFB SALL2 SAMD12 SBF1 SCAMP5 SCHIP1 SDE2 SF3B1 SF3B2 SFXN3 SLAIN1 SLC25A11 SLC25A24 SLC6A1 SLITRK1 SLTM SMAD1 SNAP47 SNRPA SNRPF SNX30 SNX7 SORCS2 SPARCL1 SPEG ST13 SUGP1 SUPT5H SV2A SV2B SYNGAP1 SYT1 TAF11 TBC1D1 TBCA TBL1XR1 TCOF1 TCP11L1 TECR THNSL1 TIMCC TIMM29 TIMM44 TLE3 TMA7 TMEM200C TMEM237 TMEM278 TNKS TNS3 TOMM70 TP53I11 TPM4 TPP2 TRIR TTBK1 TTC1 TTC7B TTC9C TUBGCP3 TXLNA UBE2O ULK3 UNC5C UQCC6 USP15 VDAC3 VMA21 VPS11 VPS29 WDR17 WNK1 YJU2B ZDHHC20 ZHX3 ZNF207 ZNF25

Column: ALZ-21-e14375-s012.xlsx-modules_BA9-M9_RNA_splicing
Genes (936): AARS1 ABCA2 ABCF1 ABI2 ACAD9 ACOT8 ACOX1 ACOX3 ACSBG1 ACSL1 ACSM5 ADCK1 ADD2 ADRM1 AGAP3 AGFG1 AGFG2 AGPAT4 AHCTF1 AIMP2 AK5 AKAP1 AKAP12 AKTIP ALDH1A2 ALKBH7 AMER1 AMOT ANAPC1 ANAPC7 ANKRD12 ANKRD28 ANO3 AP1S1 AP1S2 AP2A1 APBA1 APC APLP2 AQP4 ARB2A ARFIP2 ARHGAP22 ARHGEF12 ARHGEF40 ARID1B ARID5B ARK2N ARMCX3 ARRB1 ASPHD2 ASTN2 ATAD1 ATAT1 ATCAY ATP1B1 ATP1B2 ATP2B4 ATP4A ATP5F1B ATP5F1C ATP5F1D ATP6V1G2 ATRX ATXN2 ATXN2L AVEN BAALC BABAM1 BAIAP2 BBLN BCL2L13 BCL2L2 BIN1 BMI1 BNIP2 BOD1L1 BPHL BRAF BRAP BSDC1 BST2 BTBD10 BTF3 BUD31 BYSL C19orf25 C1orf21 C4BPB C5orf22 C6orf47 C9orf40 CA4 CAAP1 CABLES2 CACNA2D2 CACNB1 CACNB3 CACNB4 CACNG8 CADM3 CAMK1D CAMK2N1 CAMK4 CAPN5 CAPN7 CAPRIN1 CARMIL3 CASC3 CBLN2 CBX7 CCDC149 CCDC43 CCDC8 CCN1 CCNL1 CCSER2 CD151 CD46 CDC5L CDH1 CDV3 CEP43 CEP68 CERK CFAP36 CFDP1 CGGBP1 CGREF1 CHCHD7 CHD1L CHD3 CHD4 CHD5 CHD8 CHGB CHMP7 CHRM4 CHRNA4 CIAO2A CIAPIN1 CIT CIZ1 CLEC16A CLINT1 CLMN CLPB CLTB CMC4 CNBP CNIH2 CNKSR3 CNOT12 CNOT7 COBL COIL COP1 COPS3 COPZ1 COQ8A COQ9 COX4I1 COX6C COX8A CPSF1 CRACD CRACDL CREBBP CRIM1 CRY2 CSAD CSMD2 CTIF CTNNA2 CTNNBL1 CTR9 CYB5B CYB5R2 CYB5R4 CYC1 CYP46A1 CYSTM1 DAB1 DACT3 DAD1 DBNDD1 DBT DCAF7 DCPS DCX DCXR DDA1 DDHD2 DDRGK1 DDX1 DDX19B DDX21 DDX24 DDX41 DDX47 DDX50 DDX56 DDX6 DEGS1 DENND1A DENND4B DGKZ DGUOK DIRAS2 DLAT DLC1 DLG2 DLG4 DNAJB4 DNAJC9 DNMT1 DNMT3A DOP1A DPF1 DPF2 DRG1 DTNBP1 DUS2 DYNC1I1 DYNC1LI1 DYNC2LI1 DYRK1B EAF1 EEF1B2 EEIG2 EHBP1 EHMT2 EIF2A EIF2AK2 EIF2AK4 EIF2B4 EIF3E EIF4EBP1 EIF4ENIF1 EIF4G3 EIPR1 ELAC2 ELMOD1 ELP6 ENAH EPB41L3 EPHA4 EPHA7 EPRS1 ERBB4 ERC2 ERCC5 ERGIC1 ERICH5 ERO1A ERP29 ETFRF1 ETV3 EVL EXOC5 F8A1 FAAH FAM117B FAM120A FAM120B FAM13C FAM169A FAM171A2 FAM177A1 FAM217B FAM219A FAM234B FAM241B FBXL4 FBXL7 FBXO38 FBXO44 FBXO6 FCGBP FCHO1 FDX1 FGD4 FGF12 FGFR2 FHIT FIP1L1 FKBP9 FKBPL FMN2 FMR1 FOXK2 FRAS1 FSTL1 GABBR2 GABRD GABRG2 GARNL3 GAS6 GATC GDAP1L1 GEMIN5 GEMIN8 GET4 GFUS GGT1 GIGYF1 GLCCI1 GLS2 GNA11 GNA13 GNB1L GORAB GPATCH8 GPRIN3 GPS1 GRAMD2B GRIA3 GRIA4 GRPEL1 GSPT2 GTF3C3 H6PD HACE1 HACL2 HADHB HARS2 HCN4 HDAC11 HDAC2 HDGFL3 HERC4 HIF1AN HIP1R HLTF HMGN4 HNRNPC HNRNPU HPF1 HSD17B7 HSP90AB1 HSPA4L HTR1B HUWE1 IDH3G IDS IFT27 IGBP1 IGSF3 IGSF8 IL6ST IMMT INPP4B INPP5A INPP5E INPP5J INTS10 INTS12 IP6K1 IPO13 IRAK1 ITGA2 ITPKB JMJD6 JPT1 KANK1 KCNA5 KCTD8 KDM1B KDM3B KIAA0232 KIAA1217 KIAA1671 KIF21A KIFC2 KIN KIZ KLC2 KLHL3 KMT2A KSR2 LANCL2 LARP1 LARP7 LARS2 LBH LDLRAP1 LETM2 LETMD1 LGI1 LILRB1 LMO7 LMTK2 LRFN2 LRP1B LRP4 LRPAP1 LRRC40 LRRC8C LRSAM1 LSAMP LSM12 LSS M6PR MAGED1 MAGED2 MAGED4 MAP4K4 MAP9 MAPRE3 MAPT MARCHF5 MARCKSL1 MARK3 MAST3 MCAT MCF2L2 MED12 MED22 MEF2A MEN1 METAP1 METTL14 MFAP1 MINK1 MLEC MLIP MLST8 MON1A MON2 MPHOSPH6 MPZL1 MRE11 MRI1 MRM1 MRM3 MRPL1 MRPL13 MRPL15 MRPL30 MRPL32 MRPL55 MRPS15 MRRF MRTFA MSTO1 MT1F MT1G MTA3 MTDH MTHFD2L MTIF3 MTMR4 MTUS2 MXRA7 MYCBP MYDGF MZT2B N4BP1 NAA15 NAA30 NACA NAMPT NAP1L4 NAPA NAPB NAPEPLD NBDY NCOA1 NCOA2 NCOA7 NCS1 NDC1 NDRG3 NDUFB4 NDUFB6 NECAB3 NECAP2 NECTIN2 NEK4 NELFE NEMF NGRN NHERF2 NHP2 NHSL3 NIPSNAP1 NMD3 NME4 NMNAT2 NMRAL1 NMT1 NOP2 NOP58 NOTCH2 NOTCH3 NRBP2 NRXN3 NSD2 NSD3 NSFL1C NSMCE3 NTM NTRK2 NUBPL NUDT18 NUMB OGDH OGFR OLFM2 OPRK1 OPRM1 OSBP2 OSBPL10 OSBPL7 OTUD4 OTUD7A OTULIN OXNAD1 OXR1 P2RX7 PABPN1 PACS1 PACSIN2 PAG1 PAK1 PAMR1 PAXBP1 PCID2 PCNP PCNX1 PCSK1N PCYT2 PDCL PDCL3 PDE4DIP PDHX PDP2 PDZD8 PEX5L PFKP PGAM5 PHACTR2 PHACTR3 PHAF1 PHF14 PHKA1 PHLPP1 PIK3C3 PIK3CA PIK3R1 PIN1 PIP PIP4K2C PIP4P1 PJA1 PKIB PLCB2 PLCB4 PLCH2 PLCXD3 PLEKHA2 PLEKHG3 PLEKHM2 PNKP PNN PNPLA7 PODXL2 POLR1G POLR2H POLR2M POP1 POT1 POTEF POTEI POU3F2 PPIG PPM1G PPME1 PPP1R12A PPP1R12B PPP1R12C PPP1R14B PPP1R18 PPP2R1B PPP6R1 PRAG1 PRKAB1 PRKAG2 PRKCA PRKCSH PRPF38B PRPF8 PRR36 PRRC2B PRRT3 PRUNE2 PRX PSIP1 PSMC3 PSMC4 PSMC5 PSMC6 PSMD11 PSMD12 PSMD13 PSMD14 PSMD3 PSMD4 PSMD6 PSMD7 PSMG4 PTGES2 PTGES3 PTK7 PTMS PTPDC1 PTPN18 PTPN23 PTPRA PTPRJ PUM2 PWP1 RAB10 RAB12 RAB15 RAB28 RAB29 RAB39A RAB3A RABEP1 RABEP2 RABGAP1 RABGAP1L RAI1 RALBP1 RAMAC RANBP3 RAP1GAP RAPGEF1 RARS1 RBFOX1 RBFOX2 RBIS RBM14 RBM17 RBM26 RBM34 RBM4B RBM8A RBMX2 RBSN RCC1 RCSD1 REEP2 REEP5 RELA REPS2 RERE RETREG2 RFTN1 RGS20 RGS7BP RIMS1 RIPOR2 RMND1 RNASEH1 RNF112 RNF126 RNF181 RNF20 RPA1 RPAP1 RPGR RPL26 RPL29 RPL3 RPL34 RPL35 RPL36 RPL37A RPS24 RPS3A RPS5 RRAGC RRM2B RRP9 RSF1 RSL1D1 RSRC1 RSRC2 RTF1 RTN1 RTN3 RTN4 RTN4IP1 RUFY3 RXRA RXRB SAE1 SARDH SARM1 SART3 SATB2 SAXO6 SCAF1 SCAF4 SCCPDH SCFD1 SCFD2 SDHA SDHAF1 SDHAF4 SDHB SEC13 SEC16A SEC23A SEC24C SEC31A SEC61A1 SECISBP2 SEMA4G SEMA5B SENP7 SEPTIN7 SETD3 SETX SFXN1 SGIP1 SGPL1 SGSM2 SH3BP5L SH3GLB2 SHC1 SHF SIN3A SIRPA SIRT3 SLAIN2 SLC15A2 SLC16A1 SLC16A2 SLC16A6 SLC18B1 SLC19A1 SLC1A3 SLC22A17 SLC22A5 SLC25A12 SLC25A46 SLC2A1 SLC31A1 SLC6A7 SLC6A8 SLC7A5 SLC9A1 SLCO2B1 SMARCA2 SMARCA4 SMARCC2 SMC2 SMIM24 SNRNP200 SNRNP27 SNTA1 SNTB2 SNX16 SNX27 SNX32 SOWAHC SPA17 SPAG9 SPATA33 SPEN SPIN1 SPINT2 SPN SPRYD7 SPTAN1 SRCAP SRGAP1 SRP19 SRP54 SRPK2 SRRM1 SRRM2 SRSF11 SSB SSBP1 SSH3 ST6GALNAC5 STAC2 STARD10 STARD7 STK38L STRIP2 STX1A STX2 STXBP3 SUCLG1 SUCO SUFU SUMF1 SUMF2 SV2C SYAP1 SYMPK TACC1 TACC2 TAF6 TBC1D17 TBC1D30 TBC1D5 TBCC TCEAL1 TCEAL2 TCEAL4 TCEAL5 TCEAL6 TCF20 TCN2 TDRD3 TESC TFEB THOC2 THRAP3 THSD7A THUMPD1 TIMM10 TIMM8A TK2 TMEM131 TMEM151A TMEM163 TMEM175 TMEM178B TMEM184C TMEM222 TMEM94 TMF1 TMX3 TMX4 TOM1 TOM1L2 TOMM40L TOX TP53BP1 TP53RK TPD52L1 TPRG1L TRAFD1 TRAP1 TRAPPC12 TRIP12 TRMT10C TRMT5 TRNAU1AP TRO TSG101 TSPYL4 TSR2 TTC5 TTLL11 TTYH3 TUFM UBAP2 UBAP2L UBE2J1 UBE3A UBE4B UBL3 UBL7 UBN1 UBXN10 UBXN6 UIMC1 UNC13C UNC79 UNKL UQCRC1 URI1 USP10 USP13 USP16 USP19 USP31 USP4 USP46 USP48 UTS2 VAMP3 VAMP7 VASP VDAC2 VIRMA VPS13C VPS26A VPS28 VPS35L VPS36 VPS45 WASHC2A WBP11 WBP1L WDR1 WDR5 WDR70 WNK3 WWP2 XAB2 YJU2 YKT6 YPEL5 YWHAQ ZBTB33 ZBTB47 ZC3H13 ZC3H14 ZC3H15 ZC3H18 ZC3H4 ZCCHC8 ZDHHC14 ZFAND2B ZFP37 ZFP91 ZMYND8 ZNF512B ZNF532 ZNF592 ZNF638 ZNF667 ZNF740 ZNF787 ZRANB2 ZSCAN18 ZZEF1

Column: ALZ-21-e14375-s012.xlsx-modules_BA9-M10_Mitochondrial
Genes (135): AACS ABCD3 ABCF3 ACSL6 ADARB1 AFG3L2 ANO8 AP3M2 APAF1 ARFIP1 ATG9A ATP2A1 BAD BAIAP3 BTN3A3 CACNA1I CCM2 CDADC1 CFAP97 CHN2 CLIP2 CLPTM1L CNOT4 COPG2 COX15 CRELD2 CXCL14 DAGLA DENND4A DHRS7B DPM3 DST DTNA ELP1 EPS8 FAM161B FAM81A FBXO41 FCSK GABRB3 GNA12 GNAZ GOLGA2 GOLPH3 GON7 GRIK2 GTF2F2 HHATL HOGA1 HSPA14 IHH JAKMIP2 KIAA0930 KIFAP3 KRIT1 LACTB LENG1 LIMS1 LPCAT4 LRRC8B MAP3K7 MAPK11 MARK4 MDGA2 METTL5 MOGS MRPS5 MTCL3 MTX3 MYBBP1A MYCBP2 NDUFA3 NDUFAF1 NDUFAF4 NDUFB9 NDUFC2 NRBP1 NTHL1 NUP155 NUP88 OLFM1 OSBPL11 OSBPL6 OXA1L PARD3B PDXK PLA2G4C PNPLA8 PPP2R5D PRICKLE2 PRORP PSD3 PSMA1 RASIP1 RNF214 RPL36AL RPS25 RPS3 RUFY2 SCN2B SH3BP1 SH3BP2 SHANK1 SLC12A4 SLC30A9 SNTB1 SNX17 SNX2 SNX25 SPART SPTBN4 STK11IP STK39 STK4 SUN1 SUN2 SYS1 TDRKH TIMM17B TM9SF2 TMEM185B TOMM40 TRAF6 TTBK2 TXNRD2 UCHL5 USP32 VAC14 VEZT VSIG4 WASHC5 WDFY1 WDR13 WDR19 ZDHHC17

Column: ALZ-21-e14375-s012.xlsx-modules_BA9-M11_Cytoskeleton
Genes (372): AAK1 AAMDC ABHD14B ABLIM1 ACADS ACHE ACTL6A ADH5 ADIPOR1 AGO3 AGT AIF1 AKAIN1 AKR7A2 ALDH4A1 ALDH6A1 ALDH7A1 AMT ANKRD29 ANKRD63 ANXA5 ANXA6 AP2A2 APOE APRT ARHGAP29 ARHGAP33 ARHGEF26 ARL8B ARMH3 ARPC1A ARPC2 ARPC3 ARSA ASL ATP6V1D AUH B4GAT1 BBOX1 BCAP31 BCAS1 BCAT1 BEGAIN BLOC1S1 BLTP3B BLVRA BPGM BSDC1 C9orf72 CA2 CA5B CAB39L CACHD1 CAND1 CASP3 CASTOR2 CBFB CBR1 CBR3 CCDC25 CCDC47 CCT6A CD38 CD40 CD44 CDK6 CEP76 CHADL CHM CHMP1B CIB1 CKAP5 CLIC4 CLN5 CMAS CNTN2 COMMD9 COPS4 CORO2B COTL1 CPNE4 CPPED1 CPSF3 CRYZ CSDC2 CTSH CUL4A CYCS DAPK3 DCPH1 DDAH1 DDAH2 DENND5B DHRS11 DNAJC8 DPCD DPM1 DPYSL2 DST DYNLRB1 ECHS1 EDF1 EIF3D EMG1 ENDOG ENPP6 EPHA3 EPM2A F11R F9 FABP3 FAH FAIM FAM107B FAM3C FBLN1 FDFT1 FDPS FHL5 FKBP5 FLG2 FLNB FLVCR1 FTSJ3 FXN GABARAPL1 GABPA GALNS GC GGA1 GLB1 GMPS GNAL GNG7 GNPTG GNS GOSR1 GPD1L GPM6A GPT GPT2 GPX1 GRB2 GSKIP GSN GSS GSTO1 H2AX HADHA HAPLN2 HDDC3 HEBP1 HEXA HINT2 HMBS HMGB1 HMGCL HNRNPD HNRNPM HPRT1 HPX HSP90AA1 HSPA8 HSPB6 HTRA1 HYI IPO5 IRF2 IRF3 IST1 ITGB2 ITIH2 KCTD4 KCTD7 KIF5C KLKB1 KPNB1 KRR1 KRT77 KYAT1 L3HYPDH LAMC1 LAMTOR3 LANCL1 LDB1 LGALS3 LGALSL LGI3 LHPP LIN7C LMO4 LMOD1 LPCAT2 LRRC20 LSM3 LYPLA2 MANBA MAP1LC3A MAPK15 MBD2 MBP MCTS1 MDH2 ME2 MECP2 MECR METTL26 MFF MRGPRF MRPL27 MT-ND6 MTERF4 MTSS1 MYH11 NAA20 NAGA NAGK NAV3 NDUFAF5 NFIB NFS1 NHS NIPAL2 NMNAT1 NPEPL1 NRP1 NSG2 NT5C3B NTMT1 NUBP1 NUDT12 NUDT5 OMG PADI2 PAFAH1B1 PBXIP1 PCBD2 PDCD10 PDPR PDXP PEF1 PFDN1 PFDN6 PFN1 PGD PGK1 PGM1 PGP PLA2G15 PLCD1 PLEK PLEKHA1 PLIN3 PLOD3 PLP1 PLS1 PNP PPAT PPCDC PPIA PPM1L PPP2CA PPP3CC PRDX3 PRMT1 PRPH PRRC1 PRTFDC1 PRXL2B PSMB9 PTPRC PTPRS PTS PUDP PXK QNG1 QPRT R3HDM2 RAB1A RAB8A RAB8B RAC1 RAD23A RAD23B RBP1 RBP7 RDX RELL2 RHOG RINT1 RNF13 RNPEP RPS12 RPS19 RPS27A S100A16 S100A6 SAMHD1 SAT2 SCG2 SCN4B SCN7A SCOC SCP2 SELPLG SEMA5A SEMA7A SEPSECS SERPINA3 SERPINA7 SERPINB1 SESN2 SGCE SH2D5 SIDT1 SIRT2 SLC10A4 SLC27A1 SLC7A8 SMARCC2 SMIM12 SNCB SNRPD1 SNRPG SNX6 SOD2 SRI SRM SRP9 SRXN1 STX1B SYT12 TAF8 TALDO1 TARDBP TDRD7 TFAM TGM2 THG1L THYN1 TIGAR TIMM13 TIMM9 TMEM126B TMEM132A TMEM47 TMEM63B TMPRSS5 TP53I3 TPP1 TRIAP1 TSN TTR TUBB6 TYW5 U2AF2 UBE2A UBE2D3 UBE2K UBE2L3 UBE2V2 UBQLN4 UGP2 UROD VAMP1 VARS1 WASHC3 WDR33 WDR91 XPOT YTHDF3 ZNF260

Column: ALZ-21-e14375-s012.xlsx-modules_BA9-M12_Signalling_pathway
Genes (79): AAGAB ABCD1 ACBD3 ADAM10 AKAP11 AKAP8 APLNR ARF4 ARFGAP3 ARHGEF25 BMP2K CD300A CD99 CNPY3 CPLX3 D2HGDH DNM1 DPY19L3 DTWD2 EEF1D FXYD1 GAS2L1 GPATCH11 HACD2 HDAC6 HGSNAT IFT81 INPP5D ITFG1 ITSN1 JAKMIP1 LEO1 LRTM2 LYSMD1 MACROD2 MAPK7 MEA1 MEAK7 MED7 MMAB MPP3 MT3 MYD88 NDUFB3 NES NPC1 PCNX3 PEX12 PHF20L1 PLOD1 PLP2 PPIE PPP1R3G PRKACB PVR RAB11B RAB39B RAD21 RBM15 RGS19 RPL4 RPS13 S1PR5 SART1 SETDB1 SH3BGR SKAP2 SLC25A25 SLC25A6 SOBP SPATS2L SYTL5 TCIRG1 TJP1 TMTC3 TNPO3 UBE2E3 UQCC2 USF2

Column: ALZ-21-e14375-s012.xlsx-modules_BA9-M13_Metabolism_Mitochondrial
Genes (85): ABCB10 ALKBH5 APOO ARID2 ATP2B3 ATP5PD CCDC186 CCDC90B CHCHD3 CHCHD6 CPSF7 CREB5 CRELD1 CTBS DAP3 DNAJC10 DNAJC30 ELP3 EMC8 FHIP1B GDPGP1 GHITM GRIA2 GRIN2B GUF1 HNRNPH3 KALRN KCTD1 KIF21B LCLAT1 MAIP1 MBLAC1 MEGF10 METTL17 MFN2 MFSD11 MICU3 MRPL18 MRPS35 MT-ND3 MTCH2 MYL1 NCKIPSD NCLN NDUFA2 NDUFB10 NDUFB5 NDUFS3 NDUFS6 NGEF NRSN2 NUP85 PARS2 PIP4K2B PIR PNMA1 PRKAB2 PSD PSMB10 PVALB PYCARD PYCR2 RAB24 RABL6 RASGRF2 ROGDI RPL10 RUSF1 SNX15 SNX24 SPG7 STRIP1 STS SURF1 TAMM41 TAX1BP3 TBCEL TCHH TGFBRAP1 TOMM5 TSFM TUBB8 UBR1 WARS2 XPO1

Column: ALZ-21-e14375-s012.xlsx-modules_BA9-M14_Unknown
Genes (101): ABL1 ACOT11 ARMCX4 ATF7IP ATN1 ATP5MK ATXN1L BCS1L BLOC1S6 C2CD5 CBARP CCSAP CIC CLASP2 CLIP4 CNBP COX7B CWC22 DBR1 DCAF1 DDX19A DLD DNM1 DPH3 DPY30 DTD1 DYNC2I1 EDC3 EPN1 ERGIC3 ERICH3 FLYWCH2 FOXO3B GATAD2A GCSH HDGFL2 HEATR6 IFT22 ITM2C KAZN KLC1 LBHD2 LIMA1 LIMCH1 LRRFIP2 MAP2 MCMBP METAP2 METTL2B MIER1 MTHFS NAP1L5 NDUFA11 NDUFA6 NUCKS1 OGFRL1 PAIP2 PAIP2B PEG3 PKIA PKIG PKN1 PLEKHF2 PML PPP1R14C PPP4R1 PPP4R2 PSMG1 PSTPIP1 RCCD1 RCOR3 RFXAP ROMO1 RPL27 SAP130 SCAF8 SDC3 SHB SLC25A3 SMARCA1 SP4 SPATS2 SRRT SUMO4 TCEAL3 TDP1 TMSB10 TMSB4X TNRC6A TNRC6B TOM1 TOR1AIP1 TRMT10A VPS4B WASHC2C WBP4 XRCC4 YAF2 ZBTB7A ZFAND5 ZNF830

Column: ALZ-21-e14375-s012.xlsx-modules_BA9-M15_Synaptic
Genes (77): ADAM17 ALG9 ANKS1B ARFGAP1 ARL5B ARRDC1 CABLES1 CCNY CIAO2B CNTFR COMMD7 COPS6 CSNK1A1 CTPS1 CTTN CYB5R1 CYLD DAAM1 DCLK1 DCLK2 DIPK1A EPB41L1 ESYT2 EXD2 GNG10 GRAMD1B GSTT2 GTF2I HINT3 HTR1A JTB KALRN KCMF1 KHDRBS3 KLHL36 LRRC57 LYPD6 MAL2 MPND MRPL16 MT2A NMRK1 PAM PDCD2L PDP1 PHF1 PHLDA3 PNMA8B POLR2I PRDX5 PRKCB PTPN2 RAB22A RAC3 RET RPL18 RPS16 SEC63 SLC17A6 SLC17A8 SLC27A3 SLC39A7 SMPDL3B SOX9 SPG21 ST14 SYN2 SYNE3 TFE3 TJP2 TMED4 TMEM165 UMPS WASF1 YIPF5 ZC3HAV1L ZDHHC8

Column: ALZ-21-e14375-s012.xlsx-modules_BA9-M16_Blood_Metabolism
Genes (104): ARHGEF37 ATL3 BPTF C1R CBL CCDC92 CD58 CHTOP CIAO3 CLCN3 CLCN4 CNNM3 COLGALT2 CP CREG2 DCTN3 DHX29 DLGAP1 DNAJC21 EFTUD2 EHD4 EIF2D ERCC3 F13B FAM13A GLCE HNRNPD HNRNPF HOOK1 INPPL1 ITGA7 JAK1 JAM2 KATNB1 KIAA1549 LINGO2 LYZ LZTR1 MAP3K5 MED6 MELTF MRPL14 MTMR2 MTRR MYO1C NARS2 NCBP3 NDUFA8 NOSTRIN NRXN1 NT5C3A NUP37 PCDH7 PCF11 PDE4DIP PEX1 PHF5A PMVK POGZ POLR3A POTEJ PPP6R2 PRDX4 PSMG2 RAB3C RAE1 RANBP1 RANBP6 RANGAP1 RHCG RYBP SLC38A10 SLC45A4 SLITRK2 SLITRK5 SNX11 SOWAHB SPECC1L SPRED2 SPTB SRC ST7 STON2 STXBP1 TAF9 TIMP2 TMEM119 TMEM59L TMEM63A TMOD1 TNIK TOM1L2 TSLIG3B UBXN2B UGGT1 UMAD1 USE1 UTP18 VPS26C WDR43 YIF1B YIPF3 YTHDC1 ZMYM2

Column: ALZ-21-e14375-s012.xlsx-modules_BA9-M17_Unknown
Genes (76): AASDHPPT ACE AFG1L AJM1 ATG4C ATP9A BLOC1S2 BOLA3 C1orf35 CBX5 CCDC136 CCNT2 CDH19 CHML CNN3 CORO1B CRLF3 DCHS1 DIS3L2 DNAJC7 DR1 DYNC2H1 EFEMP1 EIF1AY EIF4G1 FKBP2 FKBP4 GATAD2B GDPD1 GLMN HGS IK ITGAV ITGB8 LGALS8 MAPRE3 MICALL1 MINDY1 MMACHC MORF4L1 MOSPD2 MSL1 MTREX NAA10 NDE1 NDUFS4 NOL9 NUDCD3 NUP50 OSBPL2 PRKAG1 PRPF3 PRPS2 PTGFRN PUS7 QTRT1 RABGGTB RBM12 RNMT RPA2 RPAP3 RPRD2 RRM1 RWDD1 SF3A3 SLC38A1 SMARCD1 SND1 SRP68 STAM2 TBCB TNK2 TSC1 TSC22D3 TSR1 VIM
